Source: Rummagene, which extracts columns of genes from supplementary tables. Genes are given as human symbols even where the study used another organism, and not in the table's order.

Genes (11): CDH2, MMP11, MMP2, MMP3, MMP9, SNAI1, SNAI2, TWIST1, TWIST2, VIM, ZEB1
Column: tcr-12-06-1516.pdf-24-2

Genes (8): MMP11, MMP2, MMP3, MMP9, SNAI1, SNAI2, TWIST1, ZEB1
Column: tcr-12-06-1516.pdf-24-CDH2

Paper: PMC10331713
